Paper: PMC2683720
Source: Rummagene, which extracts columns of genes from supplementary tables. Genes are given as human symbols even where the study used another organism, and not in the table's order.

Column: msb200916-s4.xls-ICD-9-CM_to_Genes-Genes
Caption: Disorder-Genetic Associations
Genes (475): F5 CDKN1B COCH SHANK3 CAT CCL2 FLT4 GLMN ASPSCR1 ACE PRG4 SLC6A2 ACTN3 AGPS SLC5A1 NDP GNMT PIGA COL3A1 HGF CACNA1A CYP2C9 PDGFRA CDKL5 DRD4 F12 KRT17 SOX9 EMD SPG21 TGM1 ALDOA EFNB1 SOX18 KISS1R TGFB1 RGS9BP NLRP3 TBX5 RAB27A ATP7B ACTG1 DCN CTSK DICER1 SQSTM1 PDGFB COL8A2 STAT1 TH PCCB WT1 SERPINA3 NKX2-1 ZIC3 TF LIPI RUNX2 PER2 IHH CASR ZDHHC15 SPTA1 HRAS SELE GJB2 TBC1D24 CFTR SCNN1G CYP2R1 HP PEX1 KLK1 FLNA MSX1 CLCN5 HLA-B BMP15 CYP4V2 CD8A BTNL2 F8 SERPINA10 EDARADD HLA-C PHOX2B LIPA MEN1 SPINK1 FGD1 FSHR GNS HMGCL SOST ELAVL4 MTR OPTN PDGFRB HBA2 PRODH ADRB1 STK11 CD209 CTDP1 ROBO3 SAG OFD1 VIL1 COL7A1 MC1R LRP5 TBX1 ACTN4 DRD5 ECM1 LRRC8A GABRB3 SLC26A2 CEBPE COX10 CDKN2A ALDH2 JAK2 MYH3 FTL ACVR2B CCM2 ASCL1 GJB1 GABRG2 PRKCSH GDF5 TAL2 BCHE SLC39A4 HEXA AXIN2 ATP1A2 EIF2B4 COL2A1 TFR2 TMPO UGT1A1 HOXD10 TSG101 SFTPA1 PAH CYBB MITF SMARCAL1 NR5A1 LPL FAAH DGCR2 MRAP FOXP3 EPHX2 NR0B1 MYC ATM USP9Y IRF6 NOS1 WNT3 PRKAR1A KIF23 FBXW4 CYP17A1 ATN1 ALAD MUC1 SBDS NKX2-5 F2 CDH1 SUMF1 CDAN1 CHRNA4 PAX6 TCIRG1 IGF1 PTEN ALS2 NPHP3 SMAD4 SLC12A3 TSPYL1 SCN5A AGL KCNE2 MGP FXYD2 PITX2 SHH ABHD5 ERBB2 ALB HOXA13 SLC22A4 DSP COL11A2 GJA1 CUBN GPX1 CLRN1 SALL4 FANCB EPHX1 VCAN TTR TSC2 CYP7B1 NOTCH3 MECP2 RAI1 EDNRB PRKCA MEFV GHR RB1 RYR2 BCKDHB DMD FH GUCY2D HTR2A FERMT1 CR1 ABCB4 STAT5B WAS MPL SNX3 ITGA2B GNRHR ABCC6 ELN SH3BP2 ACTA1 SPAST IL1RN TIMP3 BDNF SDHC COL10A1 CASP10 PHEX COL18A1 SCN4A AAAS EPHB2 TPO CST3 OCRL EVC RGR PLA2G6 CHRNE NPC1 ITGB2 AIPL1 MDM2 CISD2 LHCGR PSTPIP1 KRT16 IL6 HR LPP IGBP1 SRD5A2 BMPR2 TIMM8A MYH9 KRT13 FLCN GDF1 HPRT1 ADCY10 IL7R CAV3 LEMD3 DPYS CCND1 NDUFV1 PMS2 MN1 KRT10 IGF2 MLYCD HMGA2 MCPH1 L1CAM WFS1 HLCS SLC26A4 HLA-DPB1 TNFRSF1A SLC6A3 TBXA2R BEST1 CRX SLC5A2 PAFAH1B1 VWF NR2E3 VPS13B FGF10 MFSD8 SLC10A2 SERPINA1 PTH SLC19A2 BRCA2 RXFP2 G6PD CXCR4 BRCA1 SLC34A1 TYRP1 KRT8 FLNB ENAM DHH COL4A4 IL13 RNF6 APOE NOG AANAT CASP12 EYA1 NQO1 OAS1 RTN4R UMOD ZFPM2 HBA1 MUSK POU1F1 RAB3GAP1 MALT1 ZNF148 TLR4 CTNNB1 AGTR1 KRIT1 HOXA11 PSAP MOCS2 PKD2 LMNB2 VDR PRNP ATP7A HBB CR2 SRC CD4 LIG4 PTPN22 RECQL4 CRB1 DNMT3B SOX10 COLQ ENO1 FKBP5 EGR2 ATIC SLC17A5 TP53 KCNJ11 HMBS BCL10 ST3GAL5 PARK7 VHL INSR ALG8 FOXO1 SLC6A4 KRT3 TYROBP USF1 CPT1A MSH2 OPN1MW CFH MSTN MATN3 GLI2 PRKAG2 ESCO2 GNAS IFNG GALT STX11 RS1 HSD11B2 ATP6V0A4 UMPS TBCE SCN9A TLR5 PAX2 CFP CTRC PLG PTCH2 TLR2 FMR1 THRA TKTL1 TPMT MBL2 MYH8 PCK1 GLI3 GHRL MTHFR COL1A1 ABCB1 APOB TGFB3 DNAI1 SCO1 CD151 KCNJ1 RLBP1 AR TNFRSF13B TMC6 SDHD KHK STS SLC26A3 TRH LDHA SALL1 CLCF1 ASS1 APC LAMC2 HADHA NOS3 SOX2 RAC2 HAL CABP4 COL6A1 PLA2G7 NSD1 ANKH TGFBR2 TWIST1 ERCC8 TFAP2B GFI1 WNT4 LIPC CTLA4 ATPAF2 CYP11A1 PPARG MKKS CCN6 FGFR3 TNNT1 EPOR ABCG8 PRKCH COL1A2 COL11A1 SLC22A5

Column: msb200916-s4.xls-ICD-9-CM_to_Genes-Unnamed_3
Caption: Disorder-Genetic Associations
Genes (335): XPNPEP2 SERPINI1 AXIN1 TP53 MVK PRKN APRT STIM1 FOXC2 PTCH1 BSND HLA-A HMGCS2 GREM1 ADGRV1 PKD1 SLC22A12 GNA11 NDP GTF2I TMC8 SOX10 GNAS FN1 AR NCF2 FGFR2 MYF6 ADRA2C ALG9 GM2A IGF1R LHX4 SPTB FMO3 ACAT1 DMBT1 LEFTY2 TRPM6 MAT1A OPN1SW RPSA CYP11B1 ZNF365 TBP AQP1 ADSL PRNP HBB PDGFB CEP43 LAMTOR2 ARG1 HCCS RUNX1 ABCA1 LMBR1 APP SOS1 ADH1B CRELD1 GDF1 RET NF2 SUMO1 NPR2 GHRHR EIF2B5 NKX2-5 PLP1 CTLA4 NCOA4 EPHX2 POR CFTR OCA2 PMP22 TNF NPC1 TBX4 KRT16 RAX2 MOCS1 SLC6A3 CDKN2A XPC ATL1 HEXA GABRG2 KCNE3 PCSK1 BCL10 TPH2 GNAI2 GK PITX2 ATP2A2 STAR ATP2A1 TGIF1 MEN1 HTR2A GCH1 ELANE LBR AHI1 ITGB3 ATXN1 IRF1 VHL SYCP3 CCND1 EMX2 FBN2 ACTA1 SPART SLC19A3 PCSK9 MAML2 SLC7A9 TSC2 ALOX5AP NME1 IVD PAX6 MATN3 LRP5 ALPL GCM2 DCX FLNB FXN ALDOB TKT PTPN22 HJV CACNA1F ANKH CASR SH3KBP1 MMP1 AGT TREM2 DBH IRF6 PEX10 COL8A2 CNGB3 SEC63 ZMPSTE24 DLD MRE11 TBX19 PSEN1 APOE CYP1B1 CETP QDPR ELP1 TSC1 MSH2 CTSC GP1BA ACVRL1 KRT4 CLCN1 OTC GRK1 GJB2 OSTM1 MMP11 LMNA COL4A3 ABCG5 ASAH1 SLC4A1 PKLR TRPC6 NOD2 ICAM1 MTR MAP3K8 RBM8A TERT HP SERPINE1 RUNX2 ENPP1 A2M IFNGR1 SF1 C9orf72 PEX7 PANK2 CHAT FCGR3A XBP1 PRSS1 CYP4F22 MYH11 EXT2 DDIT3 HSF4 TGFBR2 AMN AMPD1 F11 HESX1 SMARCB1 BRCA2 DLG5 COL2A1 SI AVP TTR TBX1 MSX1 COL9A2 COL11A2 TBCE ALOX5 SLC22A4 HAX1 ABCC8 OFD1 SDHB CLCN5 GFAP HBD PGK1 CPT2 FOXL2 TPM1 MECOM PKP1 PTPN1 PRRT2 TAP1 PTEN SDHD AVPR2 TGFBR1 RBP4 UNC13D NDUFV1 MYCN RASA1 OLR1 PDHA1 PHKA1 NR0B1 F9 UMOD CRLF1 HMGA2 CD24 TAP2 KCNJ2 CBFB INSL3 NOS2 TIMP1 PPARA PPARGC1A MUTYH AMH GGCX TAAR6 ABCC2 KIT BAX MMP2 FGFR3 DAZ1 FOXE1 NR3C2 AASS MLH3 KCNQ2 KRT1 VDR CSF2RA JAK2 COL1A1 KRAS NODAL BRCA1 GHRH DNAH11 ANK1 SNRPN C1QC FOXE3 KRT12 AIRE ESR1 GALE CHM RGS9 RNF213 ARSB CCL11 NSMF SASH1 ENO3 ELMOD2 NECTIN1 FSHR PYGM NPHP1 APOA5 HBG2 MYH6 RAD54B COMP IL4R ALAD TNNT3 EXT1 EGLN1 GSS CYP2D6 YWHAE DRD4 SLC11A1 AIPL1 IL1RN SPINK1 NOS3 UTP4 TINF2 IFIH1 TBX3 EFHC1 ASPA

Column: msb200916-s4.xls-ICD-9-CM_to_Genes-Unnamed_4
Caption: Disorder-Genetic Associations
Genes (268): ALPL CASP8 PTEN GSR REN SLC12A1 CYP27B1 MEN1 PDE4D AQP5 F7 G6PC1 NUMA1 OPN1LW CFC1 ARL6 CALCR AIPL1 AICDA PAX2 ANTXR2 ALB WWOX NDN GJA1 DAZL SLC6A4 LHB HSD17B3 PTPN11 ASPN RLBP1 CYP27A1 CHMP2B MLH1 FHL1 ERCC2 BSCL2 SMPD1 KIF1B NR5A1 ARSL CNGB3 TBX22 TPO ELN CLCN5 TRPM7 BDNF TGFBR2 CACNA1S TSC1 EIF2AK3 STK11 ALDH3A2 HTR2A OCRL CYP19A1 DLL3 MOGS BCKDHA COMP SNAP29 TRAPPC2 GDF1 GABBR2 USP26 GABRA2 CYP21A2 FANCA KRAS DMD AGRP GLUD1 CD36 ADAR FOXC1 PEX26 NLGN4X TRIM32 VPS13A KRIT1 WDR62 RFXANK HBA2 TGFBR1 PHF11 CCND1 GATM CRTC1 CX3CR1 GCM2 LGI1 VPS33B DMPK ATXN3 CYP1B1 SBF2 SLC7A7 SCNN1B PPT1 MYH9 IRF6 SMN1 PEX13 LYZ SLC40A1 MRE11 SLC11A2 APOH RP1 BRCA2 CHRNB1 CEP290 TNFRSF11A NCF1 NF2 MAD1L1 LARGE1 PHOX2B LRP5 ACE PDGFRB HBB KRT18 EDA PDE6B TCOF1 GATA1 USH1G SFTPC CLDN19 DNAH5 CC2D1A SPTB NOD2 FRZB TPM2 INVS DISC1 SNCAIP DSPP FCGR3A NRL KRT6B SLC4A4 STAT1 KL PDGFRA HOXA13 FCGR2A HGF CPO KIT CHRNG MYF6 NKX2-6 TERT XYLT2 GC FBP1 KRT10 ADA GJA5 NDUFA1 CYLD PMP22 UBIAD1 ATG16L1 VSX1 ZMYM2 ADAMTS2 NF1 SLC3A1 ATM HYAL1 PSAP BCS1L DNM1L IRF1 PIK3CA GALK1 EVC GP1BA LHX3 CDC73 MPZ SLC25A15 CD2AP GCK HPS5 CLCN7 APOB LTA CSF1R AVPR2 PTPRZ1 RYR2 DCXR SLC4A1 ACADVL COL1A2 PPARG ITGA2B PTH PRNP PDSS2 GBA1 PRKAR1A APOE GCH1 ABCB11 TSHR PRRT2 PTCH1 RET CASQ2 GH1 GLB1 KDR HSPG2 SSTR5 SELP TBXT GNAQ NDUFA2 F5 EXT1 VKORC1 CIITA SPG7 ADD1 GNAS INSR PRSS2 HRAS KCNE1 PPP1R3A GDF5 SSX2 DRD5 ENG BMP15 MSH3 GPHN STOX1 SERPING1 C9 TG GSS SDHAF2 PAX6 NR4A3 WNK1 FLVCR2 VCP EIF2B2 KLKB1 FGFR1 HBG1 THPO CBS MYH7 TIRAP COL9A2 CD59 HR IRF4

Column: msb200916-s4.xls-ICD-9-CM_to_Genes-Unnamed_5
Caption: Disorder-Genetic Associations
Genes (205): MEN1 RLBP1 CRYGS AIP TGIF1 PKHD1 PSEN1 PRX LIPH SCN1A WNK1 C1R COL11A1 USH2A SNAI2 ERCC3 F7 LRP6 MRS2 HBB MR1 DHH IGLL1 ASL COL9A3 XYLT1 KIF5A SMAD4 COL4A6 C1QB RB1 NPSR1 P2RY12 LRRK2 CFH APOC3 BTD RGS2 THBS2 CNGA3 HMGA1 GNPTAB JAG1 ETHE1 CASR RPGR SFTPB GDNF KRT6A SDHD AKT1 KNG1 NPHS1 IRF1 LRP5 TNFRSF11A RASA1 GALNS REN PAX9 HESX1 PPARG MPL ITM2B TPO PTEN APOA1 GABRG2 CYP19A1 APOE ASPN CP DBT PTS ITGA6 KCNH2 EPB42 MNX1 PTH1R IFNG OPA1 PEX12 CD247 AGPAT2 PTPRC PLG GLUD1 F5 ESR1 DLC1 GAN ATP6V1B1 SOX9 DHFR CYBA FGA FBN1 HNF4A GLDC SLC34A3 CFTR MSH6 SLC26A2 FLNA F13B ZMPSTE24 ERGIC1 HCRT PCCA ZFAT BTK DSC3 VSX1 ACE ACVR1B MSH2 PIK3CA POLG2 STAT4 NPC2 HOXD13 ATCAY COL1A1 EVC2 SSX1 NPHP3 LHCGR SUFU GPI EIF2B4 TPM3 NF1 HK1 SOD1 LRPPRC TAF1 PLEKHG5 MTRR HAMP DNM2 IL4R GPC3 TRIM37 RPE65 TP73 TAP2 NOG ERCC2 NTRK2 KIT DIAPH2 COL4A1 HEXB ATP8B1 KLK4 TIRAP EPB41 IL21R JPH3 PRF1 FCGR1A APP GTF2IRD1 ELANE CLDN16 KIFBP NKX2-5 NECTIN1 GP9 NNMT KRAS TSHB GHR MAN2B1 PITX3 TBR1 PPP1R17 NKX2-6 NYX STK11 ANGPTL3 ALDH4A1 HOXA1 RAPSN CFC1 TFE3 EIF2B3 KL CYP2A6 LCAT ME2 WFS1 LDHB PROP1 ACADS HPRT1 CNBP IQCB1 MTAP PALB2 HPS4 TCF4 DNAH11 TRA COL11A2

Column: msb200916-s4.xls-ICD-9-CM_to_Genes-Unnamed_6
Caption: Disorder-Genetic Associations
Genes (166): VANGL1 EIF2B5 GLI3 PRKAG2 LPL MYH9 CD209 TNFRSF10B BPGM PEX2 CFC1 UCP1 SFTPC NLGN3 CHST3 SLC25A13 SCN1A SH2D1A IL1RAPL1 CDC73 TNFRSF11B HOXD13 OPN1LW PLCE1 KIT TAF15 PAX3 CA2 PAX1 GLA APOA1 NPHP1 POR NFKBIA LMNA NDUFS1 IDS RHO LZTS1 NOD2 PCBD1 VHL THPO AXIN2 SPINK1 GATA1 OXCT1 TBX21 MC2R HPS6 GP1BB IL2RG LRP8 PABPN1 MESP2 PDGFRL KRT1 RPS19 DUOX2 MED13L HSD3B7 SLC34A1 AGA RPGR TGFBR2 PTEN NCR3 COL9A3 GLIS3 OPA3 XDH SLC4A11 CLINT1 HBA1 LMX1B PLA2G7 NIPA1 GMPS NPHP4 PDCD10 KRAS NF1 GDNF OFD1 AMT ERCC4 PLEKHG4 PCM1 FOXC1 G6PD MXI1 CX3CR1 TNF ITIH4 PAXIP1 CTSD MTRR BMPR1B BMPR1A FGF23 HEXB SNAI2 CDH23 INS STK11 SLC6A5 C1QA RELN NPC1 CASR STRA6 CRYAB PPP1R17 TNNI2 CASP8 FUS ERCC3 MIF BCS1L APCS NDRG1 DNAH5 DES AMHR2 SLC67A1 EFEMP2 EGFR NGF FANCG CRTAP EDN3 CHRNA1 IL6 SLC4A1 DMBT1 IKBKG COL9A1 FSHB HADHB MATN3 CNGB3 EIF2B1 CP AQP2 RASSF1 GCNT2 CBS ASPM ALG2 UROS SPR PEX14 NOG GNAS TTF1 RRAS2 RYR1 CLCNKA PROS1 DSP EYA1 KNG1 IFNG APOC2 MSH6 NOS3

Column: msb200916-s4.xls-ICD-9-CM_to_Genes-Unnamed_7
Caption: Disorder-Genetic Associations
Genes (150): NPHS2 ROR2 POMGNT1 RDH5 SLC6A19 PDGFRL HMGCR CNGB3 PON1 IGFALS TNXB IL6 FANCF AMACR CYP11B2 WNK4 PHYH RET LARGE1 JAK2 NKX2-1 WDR11 PARP1 ATXN2 PIKFYVE WAS CDK4 GCSH VKORC1 IL23R CLN6 DNAAF4 GALNT3 AK1 GABRA1 PIK3CA LDLR MC4R SIX6 LMBR1 C3 FOXD3 MUC7 HPS1 ADAMTS13 UNG SMO SPINK5 CRYAA GLB1 GDF5 MTHFD1 MANF HADHA ABCA1 ABCA3 DLD MLLT10 ESR1 EBP SLC26A2 KRT1 BDNF PLAU PRCC CHEK2 ELOVL4 LPL ECE1 BTK HSPG2 VAPB L1CAM MMP20 CD36 PROK2 TRHR CTNNB1 APOA1 MYL2 KRT5 DRD5 PEX16 COL11A1 CRYAB FBN1 APCDD1 AMPD3 GLI3 PRKN HBA1 NDUFS2 ANK2 SNCB SPTB NR4A2 COMT CACNA1S PSAP AKT2 SNAI2 AP1S2 ABCB4 IHH MLC1 EIF2B2 WT1 TG FCGR2B UBA1 FOXC1 LFNG AHCY OPA1 GATA3 MYOC GNAT1 CD209 FGFR2 CCL3 ALG3 SLC17A3 SLC67A1 PDLIM4 MSH6 BSCL2 RNF170 APOA2 YARS1 BRIP1 CPS1 ALS2 ADGRV1 FOXI1 AGT GHSR PPOX CRX HFE P3H1 H6PD CILP HSPB1 OPN1MW LHCGR CHRND NLGN4X HRAS NPHP4 ATRX

Column: msb200916-s4.xls-ICD-9-CM_to_Genes-Unnamed_8
Caption: Disorder-Genetic Associations
Genes (123): MMP9 AMELX WDR36 CRB1 GNAT2 GNPTG EGFR POMT1 XRCC3 CDKL5 CHRNE DCLRE1C EIF2B3 G6PD CIITA TBP PNPT1 ANOS1 SUMO4 NDUFS4 CFH FBN1 MSH6 GRM6 MYL3 GDAP1 EYA1 DEPDC5 PRPF8 CLCNKB CTNNB1 P2RY12 PTCH2 SLC5A5 ALOX5 CD40 HBA2 ST3GAL3 AKT1 DRD3 BRAF SF1 SRY SCN1B MUTYH MS4A2 OTX2 APC SIM1 MAD1L1 IFNG CLN5 NPR3 SMAD4 COL5A2 MYO5A FGFR2 GDF5 PITX3 MYOT KCNQ1 CTH COL2A1 DSG4 EGR2 ALDH18A1 SSX4 SNCA EWSR1 PFKM ERCC6 KIAA0319 NOD2 SLC49A4 GJA1 DRD2 PHOX2B C1QTNF5 KRT9 PTPN11 HSD3B2 FBLN1 ITGA7 RHAG GSN CFB NQO1 HSPD1 DKC1 UROD CACNA1A AR TMEM43 ALG1 ARFGEF2 GNPAT FGFR3 D2HGDH IFNGR1 L1CAM RASA1 ESR1 DDC APOA1 RFX5 ACAA1 SMPD1 SPG11 HPS3 ALG10 COL1A2 HTT GJB6 NEB LTA CDKN1C MPO ABCA1 C8B LGI1 PCDH15 FANCE MEF2A

Column: msb200916-s4.xls-ICD-9-CM_to_Genes-Unnamed_9
Caption: Disorder-Genetic Associations
Genes (104): GNAS RAB40AL MECP2 CRYGD GATA4 ALOX5AP SLC67A1 ABCA4 MYOT IFNGR2 IRS1 ATP2C1 NDUFS6 CCL5 CHEK2 PMS2 IL13 ALAS2 SEMA4A TAT EIF2B1 AFP LCA5 MSH2 TPM2 SACS SLC38A8 KRT9 USH1C HAVCR1 RB1 LDLRAP1 C4A ATM APP PRKCG BCL10 ESPN EDA CRTAP COL1A1 DLX3 SCN4A SDHB SP110 RAG2 FLG EFEMP1 PAX7 MC3R TNF P2RX1 ARL11 APOA1 NRAS FANCC GCLC CASP10 SCN5A EDN3 L2HGDH NAGA DRD4 CTSA MMP3 ALS2 CTNNB1 TSC1 NF1 VSX1 CD3E PALLD IGHMBP2 CTNS PROKR2 CLN3 PRODH ABCD1 LMX1B HFE ERCC5 SMAD1 IRF1 ALG6 SIX3 TREX1 PRKDC MET TRIM32 PRPS1 TEK MACF1 CYP11B1 HDAC4 PTEN RB1CC1 SLC30A8 MCOLN1 CDSN FAS PLOD1 SCNN1G LMAN1 PADI4

Column: msb200916-s4.xls-ICD-9-CM_to_Genes-Unnamed_10
Caption: Disorder-Genetic Associations
Genes (89): CD82 MBD4 SLC1A3 APOA2 SDHD HRG SLC6A8 HSD11B1 GBE1 MYO7A ODC1 ABCB7 CFL2 THAP1 CD40LG PLP1 FZD4 NDUFAF4 C4B ERCC6 PAX3 IGF2R CYP2A6 TRPV4 RD3 CALCA SUOX EGR2 POMT2 DEK F13A1 SLC25A4 COL5A1 CDKN2A TERT MIP PSEN1 TGFBI COG6 NOS2 BLOC1S3 GALC TSHR PRCD KIT SIX1 ECE1 MCCC2 FLNA SPTA1 CDH1 FECH AKT2 FANCD2 PHF11 PGAM2 SAR1B SCNN1B NFKBIL1 POLG LAMB3 GLI2 SLC25A19 ABCA4 HSPB8 IKBKG CCL11 WAS FCGR2B PTCH1 ABCD3 ADGRV1 NRXN1 ROR2 HLA-G IL12RB1 CASP10 LDLR GRHPR CDH3 AKT1 RAG2 NTRK1 NR0B2 NEU1 GIGYF2 MITF GNRHR ERCC2

Column: msb200916-s4.xls-ICD-9-CM_to_Genes-Unnamed_11
Caption: Disorder-Genetic Associations
Genes (79): TPI1 LGALS2 PKP2 RET ERCC5 ASB10 MTM1 GDNF TACSTD2 BAP1 SERPINF2 IL12B GJB2 HADH LPA CACNB4 POLG MARVELD2 CLN8 ABCA4 RBBP8 SCNN1A GYS2 SP110 EDN3 RAD54L GPD2 PRPF3 SRPX2 HOXB13 EDAR DNM2 MTHFD1 RAG1 GYPC ING1 COL1A2 NEFL CCT5 COG8 CRYBA1 TG IKBKG TNF CD3G AXIN2 BEST1 PROM1 PPM1D MET MLPH CAV3 CUL7 FANCL F12 SDHA FGG PRKN COL2A1 GPR143 GNRH1 PHOX2B SLC30A8 TOR1A PPP2R1B MSX2 POU6F2 PRPH LIFR APBB2 APC NHLRC1 CDK5RAP2 TNPO3 ARSA RUNX1 C1S TAPBP PPARGC1B

Column: msb200916-s4.xls-ICD-9-CM_to_Genes-Unnamed_12
Caption: Disorder-Genetic Associations
Genes (66): TF IL1B SLC25A20 CD209 PRRT2 C2 SLC67A1 SLC37A4 AGT HSD17B4 SLC2A2 MCFD2 GJB3 NDUFS3 TBC1D24 RAD54B FKRP B4GALT7 METTL13 HGSNAT CAV3 NEFH ABCA7 PAX3 CASP8 SCGB3A2 TLR5 FGFR2 PROC KRT85 VLDLR EDNRB ERCC6 ZFHX3 ATXN10 TNNT2 ATP1A3 RAG1 AKR1C2 COL6A1 THBD XRCC3 FGFR1 CYP11B2 PAX6 PFKL LAMA3 HYDIN PAX8 MET SETBP1 RDH12 CHRNA7 ABCA1 ATP1A2 FGFR3 CHST6 DDB2 CDH1 MPDU1 PRF1 CLDN1 CRYGC MRTO4 BSCL2 BRIP1

Column: msb200916-s4.xls-ICD-9-CM_to_Genes-Unnamed_13
Caption: Disorder-Genetic Associations
Genes (59): ENPP1 SCN1A GPD2 SERPINA7 BCOR FANCM TIMM8A CYP2A6 COL1A1 RAD54L C7 IL2 CHRNB2 KIR3DL1 DDB1 VSX2 FTH1 SPTLC1 THBD F10 TRMU HTR2A SLC12A6 SPINK5 CHMP2B APOA1 BRAF RAP1GDS1 DSG2 PRKN COL6A3 PON2 IGF2BP2 USH2A PLEC HTRA1 ABL1 NDUFS4 GJB4 MYH6 PHKA2 NRTN TLR5 DHCR7 CRYGD NKX2-1 FKRP FGFR2 DLX3 MYH2 GLO1 PEX19 SLC4A1 OPCML ELAC2 GCLM PMM2 RPGRIP1 FGFR3

Column: msb200916-s4.xls-ICD-9-CM_to_Genes-Unnamed_14
Caption: Disorder-Genetic Associations
Genes (62): COL6A2 DOLK CHI3L1 PTEN CAPN10 DCTN1 PIK3CA CXCL12 FANCI DNASE1 TAL1 LAMB1 HK1 NOS3 ACADSB CACNA1A VAPB NDUFS7 SLC6A14 KCNMA1 SHANK3 IL21R JAK3 GNE FGG KERA PYGL BCOR ALOX12B GRIK2 LRAT DNAAF3 EYS XPA FAH SGCE ITIH4 GBF1 PRKAR1A DIAPH1 FGB SGSH DNAJC19 PLA2G7 MYOC NT5C3A PINK1 ZEB2 MYH7 PPP2R1B CRYBA4 GPC3 RETN EDNRA ADAMTS10 ZIC2 C6 RPGRIP1 TNFSF4 FBLN5 ITGB4 FGFR1

Column: msb200916-s4.xls-ICD-9-CM_to_Genes-Unnamed_15
Caption: Disorder-Genetic Associations
Genes (48): NME8 NAGLU PHKG2 MYH7 ADGRG1 MEX3C NDUFS8 ACADL TRIM24 CDH23 MTMR2 MECP2 GUCA1A ADH1C CDH1 PC EDN3 APOA2 LDLRAP1 DSP DCTN1 ABL2 PSEN2 CCL3L1 FKRP KDSR DTNBP1 NIPAL4 SOX2 PEX26 MC3R TBP MBL2 CNGB1 NPHP1 CASP8 FGA LIM2 CACNB4 IMPDH1 SGCG CIITA COL3A1 PGK1 ADRB2 BUB1B MPZ POLH

Column: msb200916-s4.xls-ICD-9-CM_to_Genes-Unnamed_16
Caption: Disorder-Genetic Associations
Genes (40): RNF139 SH3GL1 LOX CTNND2 SLC17A8 ALOXE3 DCX NHS HTRA2 ACADM AR PROM1 BCL7A ATR PSEN1 CHEK2 AUH PRPF31 BEST1 MID1 TNF EFNA5 NRG1 PSEN2 FGD4 ADA CARTPT PTPN22 NLGN3 SGCD APTX SLC35A1 TYR SETX TSHR VMA21 NRAS SURF1 GAA FGB

Column: msb200916-s4.xls-ICD-9-CM_to_Genes-Unnamed_17
Caption: Disorder-Genetic Associations
Genes (35): MC1R COX15 CEP290 HSPB1 CRYBA4 DCLRE1C CYP4F22 FLT3 FAM50A B4GALT1 DKC1 NOTCH2 OPA3 SETX DCC ADAM10 PPP1R3A RDH5 HMMR ATXN7 DLC1 LEPR BCL6 CPT2 LAMP2 MXI1 SNCA LAMC2 MINPP1 FYCO1 IDUA SGCD MCCC1 ATP7A SCGB1A1

Column: msb200916-s4.xls-ICD-9-CM_to_Genes-Unnamed_18
Caption: Disorder-Genetic Associations
Genes (30): PSEN2 FREM2 IMPDH1 PDHB PPARG BRAF L1CAM SYN2 GTF2H5 PTGDR PEX2 SHH RETN HSPB8 NDUFV2 MLH1 TPM3 HIP1 P2RX7 COL17A1 GOLGA5 TTPA CRX GUSB PPP2R2B FBLN5 PTPRC EYA4 SGCB WT1

Column: msb200916-s4.xls-ICD-9-CM_to_Genes-Unnamed_19
Caption: Disorder-Genetic Associations
Genes (27): DPM1 LMNA NAA10 FRAS1 SGCA SOX3 JUP BRCA2 PEX1 STS C6 TPM2 COL7A1 MPZ CACNA1F IRAK3 BCL10 POMC RNASEL SAXO6 CERKL OGG1 KCNA1 CHIC2 APOL2 VEGFA OAS1

Column: msb200916-s4.xls-ICD-9-CM_to_Genes-Unnamed_20
Caption: Disorder-Genetic Associations
Genes (25): PEX3 AFF2 CD3D BFSP2 UCHL1 AURKA COL2A1 NDP ATP2B2 BARD1 PAFAH1B1 CAPN3 SLURP1 APOL1 TDP1 TNNI3 MSR1 SLC35C1 MS4A2 BANK1 EPM2A SORL1 DTNBP1 VEGFA TTN

Column: msb200916-s4.xls-ICD-9-CM_to_Genes-Unnamed_21
Caption: Disorder-Genetic Associations
Genes (23): PEX5 HGD FGF20 MFN2 LCK KRT16 SMC3 A2M CEBPA HNMT AR EYA4 DPAGT1 TTN FASLG MSX1 UCP2 FGF14 DLC1 MYO15A CSTB CRIPTO CLCC1

Column: msb200916-s4.xls-ICD-9-CM_to_Genes-Unnamed_22
Caption: Disorder-Genetic Associations
Genes (20): CRBN MSH2 LAMA2 PEX7 ENPP1 KRT14 MBL2 PDHA1 UCP3 CRYBB2 CLCN2 PDCD1 TOPORS MTMR14 BLMH RFXAP HPD PMP22 RAD51 ABCA12

Column: msb200916-s4.xls-ICD-9-CM_to_Genes-Unnamed_23
Caption: Disorder-Genetic Associations
Genes (16): RPE65 CRYBB3 COG7 TP53 TGFBR2 TTN COL11A2 MMP1 DYSF PLEC PEX6 FTO CCDC50 TUSC3 KIF1B LRP5

Column: msb200916-s4.xls-ICD-9-CM_to_Genes-Unnamed_24
Caption: Disorder-Genetic Associations
Genes (15): DYSF KCNQ2 HSD11B2 FLCN RP1 CLCN4 SH3TC2 KRAS DES MGAT2 SDC3 GSTZ1 NOTCH1 CHD7 CRYBB1

Column: msb200916-s4.xls-ICD-9-CM_to_Genes-Unnamed_25
Caption: Disorder-Genetic Associations
Genes (18): RP2 ALG12 VCP ESR1 LITAF AP3B1 MRTFA KCNQ3 LEP SLC25A4 BUB1 GIPC3 BBS10 NR3C2 CTLA4 ST14 MYLK2 IQSEC2

Column: msb200916-s4.xls-ICD-9-CM_to_Genes-Unnamed_26
Caption: Disorder-Genetic Associations
Genes (14): PLOD2 SLC9A6 SELENON PLA2G2A HOXD10 MANBA NSD3 ADRB2 LIPC KCNJ11 LDB3 ALOXE3 PHB1 CD47

Column: msb200916-s4.xls-ICD-9-CM_to_Genes-Unnamed_27
Caption: Disorder-Genetic Associations
Genes (16): SMPX ADRB3 SLC26A3 MTR PALB2 DLG3 CHRNA4 KRT10 ARHGEF9 GPR143 AGXT SORD WFS1 TRPV4 DTNA NOS3

Column: msb200916-s4.xls-ICD-9-CM_to_Genes-Unnamed_28
Caption: Disorder-Genetic Associations
Genes (14): SMC1A MPZ MPI BAX CASP8 MATR3 WHRN GJA3 CFTR LMNA BCR ROM1 GDI1 OPRM1

Column: msb200916-s4.xls-ICD-9-CM_to_Genes-Unnamed_29
Caption: Disorder-Genetic Associations
Genes (10): CCNP RP9 UBE3A PMS1 ARNT IRS2 FUCA1 TYR PCDH19 TCAP

Column: msb200916-s4.xls-ICD-9-CM_to_Genes-Unnamed_30
Caption: Disorder-Genetic Associations
Genes (11): GJA8 JAK2 IL2RA PMS2 GCK TCAP POLG COL6A1 CHRNA2 ZNF41 CRB1

Column: msb200916-s4.xls-ICD-9-CM_to_Genes-Unnamed_31
Caption: Disorder-Genetic Associations
Genes (12): EP300 MKS1 TIMM8A ARHGAP26 LDB3 TSPAN7 ALDH7A1 TRNT1 GNB3 CNGA1 GCK COL6A3

Column: msb200916-s4.xls-ICD-9-CM_to_Genes-Unnamed_32
Caption: Disorder-Genetic Associations
Genes (13): MERTK PJVK EFHC1 FGFR3 PAX6 INS COL6A2 POMT1 OPHN1 NF1 DYM ENPP1 MYBPC3

Column: msb200916-s4.xls-ICD-9-CM_to_Genes-Unnamed_33
Caption: Disorder-Genetic Associations
Genes (11): MUTYH NR2E3 SLC25A22 ABCC9 NIPBL TECTA GYS1 ATP6AP2 PML MAF PAX4

Column: msb200916-s4.xls-ICD-9-CM_to_Genes-Unnamed_34
Caption: Disorder-Genetic Associations
Genes (9): SAMD12 STIM1 FSCN2 NF1 PTGIS CHMP4B PAX4 TP53 KCNQ4

Column: msb200916-s4.xls-ICD-9-CM_to_Genes-Unnamed_35
Caption: Disorder-Genetic Associations
Genes (7): GCGR TULP1 ERCC1 JRK KRAS DCDC2 NEUROD1

Column: msb200916-s4.xls-ICD-9-CM_to_Genes-Unnamed_36
Caption: Disorder-Genetic Associations
Genes (7): PBX1 PLN NRL CCND1 LIPC MKKS CYP3A5

Column: msb200916-s4.xls-ICD-9-CM_to_Genes-Unnamed_37
Caption: Disorder-Genetic Associations
Genes (7): CA4 JAG1 MAPK8IP1 PTPN12 SH2B3 AP1S2 CSRP3

Column: msb200916-s4.xls-ICD-9-CM_to_Genes-Unnamed_38
Caption: Disorder-Genetic Associations
Genes (8): BBS9 SCN5A MCC SCN1B KCNMB1 FGF3 NLGN3 PDE6B

Column: msb200916-s4.xls-ICD-9-CM_to_Genes-Unnamed_39
Caption: Disorder-Genetic Associations
Genes (6): NEUROD1 SCN1A RARA TLR2 OTOA MECP2

Column: msb200916-s4.xls-ICD-9-CM_to_Genes-Unnamed_40
Caption: Disorder-Genetic Associations
Genes (10): OTOF SYN1 ABCA4 COX15 TTC8 ARHGEF12 MECP2 HNF4A GCGR BRAF

Column: msb200916-s4.xls-ICD-9-CM_to_Genes-Unnamed_41
Caption: Disorder-Genetic Associations
Genes (8): TLR4 GPHN LYL1 TNNC1 PDE6A PCDH15 STARD7 IRS1

Column: msb200916-s4.xls-ICD-9-CM_to_Genes-Unnamed_42
Caption: Disorder-Genetic Associations
Genes (7): IGF2BP2 RHO TCF7L2 STRC KDM5C TCF3 APC

Column: msb200916-s4.xls-ICD-9-CM_to_Genes-Unnamed_43
Caption: Disorder-Genetic Associations
Genes (7): IL6 COL4A4 NLGN4X OFD1 SLC26A4 PTPRJ NUP98

Column: msb200916-s4.xls-ICD-9-CM_to_Genes-Unnamed_44
Caption: Disorder-Genetic Associations
Genes (7): FAM161A HOXD4 MYO3A ABCC8 FGD1 MAPK8IP1 MECP2

Column: msb200916-s4.xls-ICD-9-CM_to_Genes-Unnamed_47
Caption: Disorder-Genetic Associations
Genes (5): FBN1 NUP214 ARHGEF6 CLDN14 PDE3A

Column: msb200916-s4.xls-ICD-9-CM_to_Genes-Unnamed_49
Caption: Disorder-Genetic Associations
Genes (5): ZNF81 AGTR1 COL4A6 GATA1 TBX6

Column: msb200916-s4.xls-ICD-9-CM_to_Genes-Unnamed_50
Caption: Disorder-Genetic Associations
Genes (6): MYH9 COL4A5 TCL1B WFS1 INS PRSS12

Column: msb200916-s4.xls-ICD-9-CM_to_Genes-Unnamed_51
Caption: Disorder-Genetic Associations
Genes (6): COCH PPARG KRAS RPS6KA3 CDKAL1 RAB39B

Column: msb200916-s4.xls-ICD-9-CM_to_Genes-Unnamed_58
Caption: Disorder-Genetic Associations
Genes (5): ZNF674 SPEN GJA1 GSDME IL6

Column: msb200916-s4.xls-ICD-9-CM_to_Genes-Unnamed_59
Caption: Disorder-Genetic Associations
Genes (5): ATRX STAT5B ATP7A ABCC8 TRIOBP

Column: msb200916-s4.xls-ICD-9-CM_to_Genes-Unnamed_64
Caption: Disorder-Genetic Associations
Genes (5): RPS6KA3 TMIE GLRA1 PLAGL1 PTPN11

Column: msb200916-s3.xls-Sheet1-Shared_Genes
Caption: Comorbidity between genetically connected diseases
Genes (210): CHEK2 FBN1 ATM GJB2 SETX GNAI2 FGFR2 CCL2 MET LPL MYH8 VKORC1 SLC34A1 DRD4 HTR2A MATN3 LCAT TGFBR2 TNFRSF11A SFTPC UGT1A1 CCN6 OPA1 LGI1 PARK7 CCL11 FGFR3 WAS SPINK1 CFTR EYA4 MYH6 DCTN1 MSX1 CCND1 COCH BRCA2 CTLA4 LTA CFH SLC17A5 SLC26A4 MBL2 TG APOA1 CHMP2B CETP SCN1A COL1A2 TLR4 PRKAR1A THBD SPTB NOS3 ACE TSHR KCNQ2 KRAS KNG1 CACNA1A HRAS APC GNAS TF SDHD NOD2 CDH1 PANK2 P2RY12 SERPINA1 CIITA WFS1 HMGA2 GJA1 ROR2 GSS LIPC ENPP1 PRNP ALOX5AP PTPN22 AXIN2 VDR FLNA ERBB2 SCN5A MSH2 F5 COL11A2 LRP5 CACNB4 FCGR2B BAX PAX6 TNF WT1 HFE DSP BMPR1A AKT1 NOS2 LMBR1 CP OAS1 ABCB4 GATA1 TPM2 PLA2G7 NKX2-5 CRYAB CX3CR1 LDLRAP1 FH BCL10 RET IL13 MAD1L1 NSD1 SLC67A1 FCGR3A HP CDKN2A EP300 IL21R MEN1 CTNNB1 FLCN ASPN VCP SMAD4 COL1A1 JAK2 APP NLRP3 F9 IFNG AVPR2 TBP ALB FLT4 CHRNA4 RP1 F7 L1CAM MYH9 ALOX5 GPC3 CYP2A6 PIK3CA LMNA COL2A1 IL6 XRCC3 OFD1 F12 PLP1 PPARG TLR2 INSR BRCA1 ITGA2B BRAF PRKAG2 PMS2 COL6A1 TSC1 SLC6A4 VHL TP53 TTR RYR2 CASP10 ABCA1 PSAP HBA2 REN MMP1 MXI1 CAV3 FKRP ESR1 CASP8 PRKN ALS2 MSH6 RB1 PSEN1 APOE C2 PTEN ECE1 RUNX1 DLC1 ERCC6 A2M AR APOA2 ABCA4 CLCN5 SLC6A3 ADRB2 MYH7 IRF1 GLI3 ZMPSTE24 ABCC8 TERT TPO TIMM8A HSD11B2
